Gene lists read by software from the paper's tables and supplementary files (Rummagene). Names were converted to human gene symbols, whatever the organism studied; row order is not kept.

Genes (18): BCL2L1, CASP3, CASP8, CXCR4, ESR1, HIF1A, HSP90AA1, IKBKB, LYN, MAPK1, MCL1, MMP9, NFKB1, PIK3CA, PIK3R1, PTGS2, STAT3, TLR4
Column: fphar-13-1038812.nxml--Gene_name
Caption: of 18 key targets were obtained and further identified by the UniProt (https://www.uniprot.org/) database (**Table 2**)  18 key target informationSTAT3HSP90AA1CASP3PIK3CAHIF1AESR1BCL2L1MMP9TLR4PTGS2MAPK1PIK3R1LYNIKBKBNFKB1MCL1CXCR4CASP8

Paper: PMC9846521
